Paper: PMC10641558
Gene lists read by software from the paper's tables and supplementary files (Rummagene). Names were converted to human gene symbols, whatever the organism studied; row order is not kept.

Column: mmc2.xlsx-Sheet1-Gene_name
Caption: Supplementary data 2Summary of five functional annotations (XLSX)
Genes (246): AGT TNF TRIM59 SFMBT1 NOX1 GUCY1B1 FAM185A CYP2E1 TCF4 SYN2 HBB NKX2-1 CXCL8 VASP CKB JTB GNG7 SMAD3 FAM194C HOXD12 GUCY1A1 ANGPT2 PARP1 KIAA0825 ALOX15 PAPPA RBM24 FAAH CAPN2 SND1 MAOB AFAP1L1 NEMP2 GRN RPS3A ZBTB20 MXI1 TBX5 AP1B1 IAPP MAP3K20 PLCXD2 EGFR KMO FAS SHANK2 ALDH2 DYRK1A LRRN2 MYO15A LIAS UMOD NOS3 AP2M1 CAP2 CTNNB1 ITGB6 CDC37 CNR1 EYA1 NOS1 EXOC2 GSTA2 POLR1B CRIP2 PRKG1 FOXP1 ZFPM2 NNAT IRAG1 GNB3 NDUFA5 BMP8B C3 RGS8 B2M APOA1 GSN ZC3H11B BCKDHB PTPRR TMPO THBS2 ANO1 ACAT1 SDC4 MECR ZNF404 RHEB SNN PHLDB2 SERTAD2 PDE2A NAB1 CALM2 UGDH SNRK MYO9B CD53 CDKN2B DCBLD1 PPP2CB CDKN1B HHIP SOX5 PLAUR CRIPTO3 DLEU7 TAC1 THY1 EDN1 SPC24 BTC NCAM1 RBM38 PIAS1 ELN SRBD1 DYNC1I1 RPL6 GRK6 TET2 MUC12 CLU NPY ACOX3 AMPD3 ISL1 CASP3 GSTA3 CTSD STAT3 CLMP TP53 NF1 FOXL1 NOS2 PMP22 TMEM270 ATP1B1 SCGB1A1 GSTM2 HMOX1 PON1 AGPAT5 FMO1 MMP2 PDE1A CYBB HDAC7 LMO7 TRIM31 RNF39 HMGA2 MERTK LEKR1 SYK ACTB ESR1 BIRC6 RELA CAT HPN CELF2 ASTN2 CNTNAP2 MMP9 CDKN2A NOX4 PRKCA BICD2 SLC4A4 ZFHX4 MMP7 CALCA PLA2R1 FGFR2 BCL2 KIAA1217 ARL2 IL6 PTGDS ELANE MPO ACVR2A ATP5F1A PCSK1N IL1B GSDMC EHBP1 CYP11B2 COL5A2 MDM4 ALDH1A1 KYNU TTC27 CCAR2 SLC44A3 HOXD11 GCHFR XKR9 ABO SOD2 PLA2G1B CASP10 ID2 CD5 CTBP2 RAB40C CD3D MTCH2 SRPX TDO2 RGMB SUGCT IDO1 VTN MYH11 PLEC GPX1 ZNF283 PAICS ARB2A HDC TNFRSF8 NCF1 FEZ2 REN FBXL7 CASP1 BACH1 MCPH1 APEX1 CP STKLD1 GREM1 FOS GTF3C1 DHCR7 YWHAZ TPPP BMPR1B GDF7 MGLL GMDS XKR5

Column: mmc4.xlsx-Table_S4-Gene
Caption: Supplementary data 4List of 87 candidate drugs from DrugBank database (XLSX)
Genes (21): HBB NOS3 MMP9 IL1B NOS1 BCL2 TNFRSF1A PRKCA CCND1 NOS2 IL6 ESR1 EGFR CASP3 TNF PIK3CA HBA1 CAT CDK4 NFKB1 PARP1

Column: mmc1.xlsx-Sheet1-GWAS_Catalog
Caption: Supplementary data 1Summary of 293 hemorrhoid-associated genes (XLSX)
Genes (89): ITGB6 GMDS CRIPTO3 ACOX3 BICD2 LRRN2 MYH11 ZNF283 SND1 MERTK ZNF404 SRBD1 PIAS1 AMPD3 FAM185A SFMBT1 AFAP1L1 TRIM59 NAB1 NCAM1 SERTAD2 FBXL7 ACVR2A CTBP2 SPC24 MUC12 SMAD3 LEKR1 ANO1 EHBP1 SUGCT LIAS RBM38 MTCH2 THBS2 ELN FOXL1 PLCXD2 CCAR2 RBM24 BTC BIRC6 XKR5 BMPR1B PLEC XKR9 ABO CAP2 ATP1B1 PAPPA FAM194C TET2 AGPAT5 DCBLD1 KIAA1217 HOXD11 LMO7 CLMP PRKCA SRPX UGDH KIAA0825 ZBTB20 ESR1 BACH1 FOXP1 ZC3H11B FEZ2 PHLDB2 HDAC7 TTC27 EXOC2 GDF7 NF1 TPPP SOX5 GREM1 MAP3K20 RNF39 IRAG1 EGFR TMEM270 HMGA2 TRIM31 AP1B1 TP53 MYO15A ASTN2 COL5A2

Column: mmc1.xlsx-Sheet1-CTD
Caption: Supplementary data 1Summary of 293 hemorrhoid-associated genes (XLSX)
Genes (137): MECR SNRK ALDH1A1 SLC4A4 HDC MPO CDC37 C3 NPY PMP22 PLA2G1B CXCL8 HPN MXI1 GUCY1A1 YWHAZ DYNC1I1 NDUFA5 FAAH CKB PDE1A FGFR2 PCSK1N NNAT ALOX15 ACTB MMP9 NKX2-1 POLR1B CAPN2 DYRK1A MAOB CASP10 BCKDHB PON1 NCAM1 CLU MMP2 AP2M1 VTN CRIP2 FOS GSN SNN IL6 TNFRSF8 STAT3 GPX1 GNB3 GSTM2 JTB IDO1 ACAT1 SHANK2 CASP3 CASP1 GTF3C1 IAPP TAC1 NOS2 PRKG1 NCF1 GSTA2 RPL6 GRN AGT CD3D NOS3 MYO9B SOD2 SDC4 MMP7 GNG7 GCHFR ELN TNF B2M RELA CD53 CYBB PTPRR ID2 SYK PTGDS FMO1 CYP2E1 GUCY1B1 PAICS PPP2CB RAB40C NOS1 KYNU SYN2 BCL2 GSTA3 FAS VASP PDE2A CALM2 PARP1 SCGB1A1 MGLL HBB TMPO RHEB RGS8 ATP5F1A THY1 CDKN1B ALDH2 CTNNB1 CELF2 APOA1 TDO2 KMO CTSD EDN1 ARL2 UMOD HMOX1 NOX1 CD5 IL1B CYP11B2 CNR1 ELANE DHCR7 REN TCF4 CP APEX1 PLAUR CAT CALCA RPS3A GRK6 NOX4

Column: mmc1.xlsx-Sheet1-Open_Target_Database
Caption: Supplementary data 1Summary of 293 hemorrhoid-associated genes (XLSX)
Genes (70): BMP8B ZFHX4 NCAM1 PLA2R1 GMDS MYH11 ELN MUC12 ATP1B1 GSDMC ARB2A CTBP2 MDM4 FOXP1 BACH1 KIAA1217 HHIP BTC SLC44A3 PHLDB2 MERTK EXOC2 FEZ2 SUGCT TBX5 ISL1 CAP2 RGMB MCPH1 XKR5 ESR1 XKR9 ZFPM2 ZBTB20 PAPPA GREM1 ZC3H11B IRAG1 DLEU7 SND1 SRBD1 ANGPT2 BMPR1B EGFR DCBLD1 CDKN2A TET2 SOX5 SMAD3 SERTAD2 NEMP2 STKLD1 ZNF404 HOXD12 MAP3K20 HMGA2 THBS2 AMPD3 FBXL7 FOXL1 CNTNAP2 ABO CLMP TMEM270 CDKN2B PLEC PRKCA CCAR2 GDF7 EYA1

Column: mmc1.xlsx-Sheet1-All_gene_from_3_databases
Caption: Supplementary data 1Summary of 293 hemorrhoid-associated genes (XLSX)
Genes (99): PCSK1N TTC27 PRKCA THBS2 IAPP SPC24 ANO1 UGDH AMPD3 XKR9 EHBP1 ACVR2A ARL2 RNF39 CCAR2 BTC ELN CD5 BMPR1B BICD2 RAB40C PIAS1 LRRN2 DCBLD1 ESR1 HDAC7 JTB GNB3 CTBP2 NF1 CLMP SOX5 RBM24 TET2 UMOD XKR5 TP53 BIRC6 NCAM1 SND1 AGPAT5 EXOC2 LMO7 FEZ2 SFMBT1 LIAS PAPPA CAP2 ZBTB20 MYO15A ACOX3 RBM38 ASTN2 MTCH2 GDF7 SUGCT ZNF404 MUC12 FAM185A GREM1 BACH1 GMDS HMGA2 MAP3K20 NAB1 MERTK PHLDB2 ZC3H11B TPPP MYH11 ZNF283 FOXL1 PON1 PLCXD2 FAM194C TMEM270 SMAD3 ATP1B1 KIAA0825 SERTAD2 SRPX AFAP1L1 TRIM59 EGFR ABO FBXL7 ITGB6 HOXD11 LEKR1 IRAG1 TRIM31 KIAA1217 AP1B1 SRBD1 CRIPTO3 COL5A2 PLEC FOXP1 RGS8

Column: mmc1.xlsx-Sheet1-Unnamed_4
Caption: Supplementary data 1Summary of 293 hemorrhoid-associated genes (XLSX)
Genes (147): PLAUR CKB CAT HMOX1 NOS2 CDKN2B PARP1 CLU ANGPT2 PDE2A MAOB AP2M1 MMP9 PDE1A CDKN1B TAC1 PRKG1 CNR1 BMP8B SYN2 GSTA2 CXCL8 GTF3C1 DYNC1I1 DHCR7 MXI1 EYA1 NCF1 SLC4A4 CASP3 APEX1 CNTNAP2 GSN ACTB NKX2-1 ELANE ISL1 TNFRSF8 CRIP2 CYP11B2 CELF2 FMO1 IDO1 TNF GRN PMP22 BCKDHB CD3D HHIP MPO PTPRR SCGB1A1 HDC ARB2A TMPO NPY C3 EDN1 PPP2CB AGT CALCA SDC4 ATP5F1A GRK6 RPL6 GPX1 VASP SYK KYNU STKLD1 YWHAZ MMP7 ALDH2 TBX5 RHEB CASP10 APOA1 VTN CP MECR DLEU7 CDKN2A RPS3A ALOX15 ALDH1A1 MCPH1 SLC44A3 SHANK2 SNRK MMP2 DYRK1A CTSD GSTA3 SNN CALM2 CAPN2 GSTM2 NDUFA5 POLR1B FGFR2 NOX1 FAS PTGDS NOX4 CDC37 GSDMC CASP1 CD53 IL6 GCHFR TDO2 CYP2E1 NNAT MDM4 KMO NOS3 PLA2G1B GNG7 TCF4 GUCY1A1 ZFHX4 THY1 SOD2 CYBB STAT3 NOS1 ID2 MYO9B ACAT1 BCL2 FAAH MGLL REN HOXD12 CTNNB1 PAICS B2M ZFPM2 RELA HBB GUCY1B1 RGMB PLA2R1 HPN NEMP2 FOS IL1B
